Gene lists read by software from the paper's tables and supplementary files (Rummagene). Names were converted to human gene symbols, whatever the organism studied; row order is not kept.

Genes (8): OCLN, GAPDH, MUC2, VIL1, ACTB, MUC1, MUC4, SDHA
Column: 1471-2121-15-14.nxml--Primer_name
Caption: the most stable reference genes were selected among eight commonly used reference genes (Table **3**)  Primer sequences, annealing temperatures of primer sets (°C), expected PCR fragment sizes (bp) and accession numbers or referencesACTBB2MIGAPDHHMBS-2HPRT-1KRT 8MUC1MUC2MUC4OCLNRPL-19SDHATBP-1VIL1ZO-1/TJP1

Paper: PMC4022421
